Paper: PMC8990462
Source: Rummagene, which extracts columns of genes from supplementary tables. Genes are given as human symbols even where the study used another organism, and not in the table's order.

Column: ijbsv18p2452s3.xlsx-BIOGRID-GENE-121356-4_4_200_tab-Official_Symbol_Interactor_A
Caption: Supplementary table 4  Click here for additional data file
Genes (128): ERGIC3, STMN4, RAB30, GAD2, ALDH18A1, TRIM25, STX1A, BCL2L13, GABARAPL2, ARFIP2, FARS2, CCDC70, STAR, SSX3, TXN2, LMO2, ANKS6, HIBADH, SCAND1, CPLX4, S100B, MIEF1, TP53, TRIM14, MRRF, MGST3, PIMREG, HARS2, ATP5F1E, PDHA1, AGTR1, UBE2I, FAM209A, AGTPBP1, CD79A, CRCT1, TTPA, GTF3C1, HMGB1, NPC1, RETREG3, COQ8A, AQP6, PITPNC1, NDRG4, FGA, HSFX1, SPG21, H4C7, ENPP6, HSPA4, LRRC4C, CELA3A, AGTR2, FATE1, IL7R, RBFA, MYG1, CAPNS1, MTERF3, YARS2, AP3M1, DGCR6, PBX3, FFAR2, GPX8, TFAM, THAP4, ISCU, GAD1, SUCLA2, MBLAC2, TCEA2, NFU1, PMAIP1, ARAF, PDHX, HSD17B13, MCEE, RNF4, CD160, LNX1, RACK1, ARHGAP1, MIEF2, LRRC59, LMNA, BPIFA2, ITFG1, SLC18A1, SNX1, COQ5, ECPAS, NKG7, PPIF, RMDN2, SENP2, FNDC9, CYB5R3, TUBA1B, SLC7A14, MRPL11, DNAJC1, AGTRAP, SMG9, MMD, CYB5D2, APOA4, STARD4, DIABLO, PTPN9, FASTKD4, KCNK5, GDNF, ATPAF1, GPR152, SSX5, SH3GLB1, RIGI, PNPO, GTF2H1, MUTYH, NFYB, POLDIP2, PRPF18, SYT16, CPLX1, PCYT1A

Column: ijbsv18p2452s3.xlsx-BIOGRID-GENE-121356-4_4_200_tab-Official_Symbol_Interactor_B
Caption: Supplementary table 4  Click here for additional data file
Genes (42): LNX1, CYBC1, AGTRAP, DDX55, FAM114A1, KIR2DL3, PTPN9, PCTP, FATE1, PDHX, UBE2I, DIABLO, ZNF391, HSCB, RMDN2, TMEM14B, KIR3DL3, RACK1, TMEM139, HSFX2, NDUFAF3, HSBP1L1, ZFYVE21, MYG1, CIAO2A, MCEE, DDA1, TPD52L3, FHIP1B, FASTKD3, MIEF2, AP3M1, NDRG4, SENP2, ACSF2, BPIFA2, TMEM31, ETFRF1, TCEANC2, TMPPE, MRM1, SYT16

Column: ijbsv18p2452s2.xlsx-Sheet1-Unnamed_8
Caption: Supplementary table 3  Click here for additional data file
Genes (36): SKP2, RPS6KA3, STRADA, EIF4B, DVL2, PRKAA2, MAPKAP1, RRAGA, RRAGB, GSK3B, PRKCA, RPS6KA2, PIK3R1, FNIP2, CLIP1, ATP6V1F, IRS1, PIK3R2, NPRL2, GRB10, ATP6V1B2, WNT7A, RAF1, SEC13, NRAS, DEPTOR, WNT10B, MAP2K2, KRAS, DVL1, PIK3CB, LRP5, FZD6, IGF1R, MAPK3, SGK1
